Gene lists read by software from the paper's tables and supplementary files (Rummagene). Names were converted to human gene symbols, whatever the organism studied; row order is not kept.

Genes (574): PSME2, SCRIB, BRCA2, ARHGDIG, RTTN, POGZ, KCNH4, KCNJ12, RELB, CIB1, CDKN1A, RECQL, SEC24B, ASH2L, FOXL2, ORC5, DOC2B, TET2, RARG, SOX9, TBX18, CDC42, TPD52L1, PTPRH, RSPH9, OR2AG1, GPR21, CYP2E1, ATP8A2, TWF2, PI4K2A, PLS1, RRM1, PKNOX1, NSUN2, UPP1, HOXA5, SLBP, GDAP1L1, CCNL1, DSP, LRRC19, SERPINF2, MAVS, TGFB1, ADAMTS5, PDE2A, SZT2, MBNL3, TRMT10C, DAZ1, VAV2, RPL35, ACTR2, RCVRN, SYCP3, NPHP3, CD34, LILRB2, RGS4, FEZF2, NUP54, C8B, NAA35, HMGB1, ANAPC5, CA6, GFRA4, EQTN, BEST4, APOE, OR5T2, SLC6A2, SYPL2, MTNR1B, SMC1A, SLC1A3, HAP1, AMOTL1, NRN1L, CROT, PPARG, AP2S1, IGFBP5, SAFB, RAC1, ATP6V1C1, CXCR4, MTG1, SNAP25, ISYNA1, XRN2, LHX3, CAPNS2, HSPA8, PROP1, PAOX, BEST3, PSMA2, HIP1R, RBMY1F, POSTN, SLITRK5, VPS4B, KCNA10, PAK5, PSAPL1, GHSR, PSMD6, PLCD3, NR5A2, PKD1, SF3B4, PRODH2, CASP5, FAT1, NDUFB11, OSMR, RPL32, PNMT, SACK1A, CDH3, RHOXF1, NAA50, ATP6V1E2, PICK1, IRS2, GPHRB, TNFSF4, ATP1A2, GLI3, PAFAH1B1, TGM2, IL6, TENM4, CAPN6, TMEM100, BLK, FGF2, RAB31, SNTB1, KIF2C, SLC22A5, PTK2B, TH, TFPI2, CFAP221, KIF1B, HLA-DOA, PAK1, ANO6, HOXB7, MTARC1, ZEB1, CYP4A11, PPP1CC, MCM3AP, TUBG1, CACFD1, OR14A2, STEAP1, NOS3, ETV1, CTSS, EPHA1, CALHM1, SARM1, BET1, THBS2, H3C15, ERCC1, MAPK3, HAUS6, IFT122, AKAP14, FGF10, OR9Q1, BMP7, STAU1, DRD1, LSM1, RAB15, STAT1, TGFBR1, MT1H, SPAST, FCER1G, AVPI1, SPIDR, THBS1, PROB1, CHRNA1, ESAM, AXIN1, EVI5, APOA1, ARF6, FGD6, ARV1, ESR1, CLASP1, KRTAP4-5, PHETA1, PTK2, VEGFB, AMPH, DRD4, TFAP4, HK1, STAT2, SOCS7, CD5, MAPKAPK3, ZHX2, IFNAR2, EPHB2, ZFYVE19, HES1, PRKD1, SIX4, ROR2, CDK5, KIF12, DHCR24, TIMM22, TLK2, IFI16, MCM8, RNF138, NUP62, GALR1, PUS10, TAF5L, METAP1, ADM, B4GALT1, DSCAML1, P2RX7, CARMIL2, PTPRN2, APBB1, CASP2, BEST1, PLCG2, DVL1, ACOX1, PDLIM1, CD2, UBE2N, XCL1, CRLF1, TRAF6, RAB7B, NANOS1, LRP4, NRCAM, MYO10, PRKACA, TNFRSF1B, NDUFS4, ALOX15, OAZ1, SSC5D, FOXP2, BBIP1, UBA5, KCNH2, RNF181, BCAR1, SLC30A8, AMER1, ACTN1, RASAL2, KRIT1, HSPG2, ERP27, NFIL3, BMPR1A, MED12, CRIP1, NBR1, DYNLT1, ATF1, BAIAP3, SDCBP, KCNG2, CAV2, CLEC4M, MAPK1, VIP, RPL29, RLN2, STRN, C2CD5, NME1, ATP1A4, NAXE, PPP2CA, SLC10A3, TC2N, SLPI, FEZ2, TMEFF2, IL6ST, URI1, SURF4, EGR2, SNX32, XYLT2, ZNF606, CCT8, CAT, PIMREG, TAB2, SVEP1, CSNK1E, PRKAA2, TRIM36, SPTLC2, SEMA3F, SMPD4, RAB3GAP2, ADAM17, NEIL1, CHPF, XIAP, AIF1, MLNR, KNCN, CEBPE, TMEM161A, ZNF148, DUSP7, ACTL6B, ZAP70, AP1AR, CLDN1, FAU, NR1H4, ITGA1, SELPLG, PPM1N, KIFAP3, SLC1A1, AGBL4, HLA-B, YWHAH, SIPA1L3, ACTN3, CDC14B, PLCE1, PRKCE, CYP2C9, KRTAP4-6, IGSF9, RBM3, RIPK2, ABCD3, UCKL1, SLC44A5, IFT54, CDH6, NLGN4X, KCNMB2, PRKDC, USP21, CD274, ARTN, MYC, WRN, PINK1, LYN, SMAD7, POU3F1, OR8U9, CHST14, GATC, AGBL5, NR3C1, SIPA1L1, ADRB2, GCA, PLA2G4D, UCP3, POLR3G, CACNA2D3, CDH17, TUBA4B, ZNF189, TAB1, PAK4, SLIT1, PPP2R5A, PRKCD, HCN2, KCND3, ELFN2, RHOB, COL27A1, IL1A, TBC1D24, ZNF335, WNT10B, EREG, DENND4C, SHARPIN, HMGCR, S100A12, RPS3, IL18RAP, FDFT1, PA2G4, RHOA, NOD1, RPL23, TGFB2, MSX1, OTOP1, HSP90AA1, MYH9, ARHGAP35, COX6B2, RHOT2, HMGCS2, CD36, TMUB1, HMOX1, IGF2R, FAT4, INHA, CD19, CDKN2A, NCOA3, BCL10, SYT2, RAB3A, CAP2, ZNRF3, EPHB1, YARS2, MAP3K4, PNMA1, VEGFA, LUC7L3, ZBTB49, PAFAH1B2, MRPL19, MED1, ESX1, KIF15, RPGRIP1L, OAT, PDGFB, NUP188, RTP5, XBP1, RAP2A, ATP6V0D1, LRP2, DNPH1, PRPS2, PRKACG, NCKAP1, KDM3A, IL12A, CMTM2, PUDP, IGF1, SIRPG, APOB, TRA2B, SNAP29, STRAP, S100A9, MAP6, GATA1, SIAH2, TYROBP, PER1, GNB2, ENO1, CNPY3, BECN1, CCNA1, USP17L3, DLX5, BIRC3, SLC12A8, PIP5K1A, IL12B, CSF2RA, C1QA, MOXD1, CRH, FGF5, FMNL1, LSM10, POU2F2, C8orf44-SGK3, EGF, RALA, NRARP, NUMA1, PPT1, SRF, SGK3, SULF2, TBXAS1, IL24, SH3BGRL3, USP16, CD4, FLNB, HAMP, INO80, ACSL6, SCD, ARNT, HEG1, IRX5, NCMAP, PTPRO, DOK7, SNX31, CAMK4, ERCC2, KIF22, FAM89B, ISCA2, TAOK2, PTPN11, DDX1, PRKCQ, EPHA3, KCNC2, KCNIP4, ATXN2, TRRAP, GMCL1, WASHC1, PRLH, CD6, SARS2, BACH2, ITGA8, CHAF1B, CBY1, PDP1, F2, PPARA, OR4Q2, SMAD9, ZNF622, VPS52, GCFC2, PKN1, GHRHR, RPP14, ING1, KLHL15, AKT2, GAS2L1, PLXNB1, CEP290, DAB2, SMTNL1, PSEN1, UBC, NUP50, PRELP, GLE1, ADAM8, ANXA6, KIF5C
Column: pone.0200003.s006.txt--Unnamed_283

Genes (556): CSF3, GRB2, JUNB, PDGFRA, SRCIN1, OGG1, ADCY6, MB21D2, SERPINF1, GPR62, DACT3, JAM3, PRELID1, REEP4, UBE2D1, CYB561A3, GSK3B, PLK1, OR9G9, RBMY1B, RPAIN, LIM2, FLOT2, EIF5A, FGR, KRT8, MED11, LMOD3, CRCP, BMPR1B, CCL2, APOBEC1, PTPN11, STAT1, ADCY5, ADCK2, RTN4IP1, AXL, GSTO1, HDGF, STX1A, SNRPD1, KLHL29, SLC4A3, ATCAY, ZFYVE9, ADAM19, KAT5, TBC1D3C, H2BC17, BECN1, LRRC8C, ZCCHC8, ZNF219, SLC5A3, ERF, SCP2, ONECUT1, EEFSEC, EDNRB, SOS1, MILR1, SBK2, UBE4A, FKBP4, AVPR1A, PTK2B, HMGB1, POLR2H, ANAPC16, PSMC6, CDK5, LFNG, ADCY10, GNAT3, TUBB3, ADGRB1, RBM38, TUBGCP6, HCN1, SLF2, PLD2, HNF4A, TNKS2, SLC39A6, SOX2, INHBA, AHR, VPS53, OR10A3, AP3M1, GPD1L, RAG2, BBOX1, LIN7C, TMPRSS13, TFRC, CENPI, VRK1, DSC2, LDLRAD4, PLEKHG7, EPB41, ARHGEF7, OR8U8, PRKN, HOXC9, DIRAS2, ACR, TSKU, C1QBP, COL2A1, GCC2, EEF1D, GSK3A, RPS6KA3, STIM1, SMPD3, DIMT1, KLB, RPL34, H1-0, OR5K4, PPARG, MTX2, TLR3, RNF41, PRKAG2, RAB35, BLOC1S4, IRAK3, EPHA2, DBNL, CNST, RELB, RHBDD1, H4C4, SMAD3, CLIC2, F2, GAS7, ALX3, ELK1, EPRS1, LNPEP, ENG, SLF1, XCL2, CSNK1A1, SFN, CDO1, MADD, USP45, CTNNA2, SUPT20H, CENPL, GPRIN1, PFKP, IRS2, ATP5F1B, ZP3, DNAAF2, NDEL1, NOX1, SPACA3, PQBP1, CASP3, TNC, C1QTNF12, SRD5A3, SCRT2, ATP13A3, ARFIP1, PTCH2, SYNCRIP, SEC16A, NF1, RTF1, INPP4B, FUS, H2BC11, SLIT3, EPHB3, CDC14A, NME5, THRA, KCNH4, NRAS, OPN1SW, COL7A1, GPR156, SYT16, FABP7, CCDC61, RBBP7, MAPK9, ESRP1, MAS1, PPP4R4, PMAIP1, IFNB1, TENM1, LZTS2, TNFRSF10B, VASN, LRRC4, DUOX2, ODAD3, FEZ2, ELMO2, HLA-G, ABCC11, HBE1, CTNNB1, PLAUR, SNTA1, TSG101, UTP6, ORAI3, HLA-DOB, OR6K6, PKD1, MAPK8, IRF8, ADNP, GBP1, ARG1, MEF2D, KCNIP4, EBF3, NPC1, ITM2C, MYL4, ATP5MG, MAP2K2, CORO1C, NSDHL, HLA-E, IL13, ITGB7, STAU2, SRI, LTF, MTA1, SLCO1B3, PIK3CG, ARID3A, PYGO2, DRD2, DUSP6, RBM28, SMC4, MRPL49, SCGB1A1, KIF3B, UQCRC1, TBL1XR1, CHRNA9, PSKH1, RARA, BAG5, IRAK1, GABRE, PI15, AIFM1, H2AX, SYNE2, NSF, IL1B, BARX1, UBA52, TIGAR, PTGIS, KCTD16, CPNE1, YIPF5, MDFIC, CHRNA10, TJP2, SLC2A1, CREBL2, FOXL2, SLC22A25, PTGS2, MICU1, SMAD7, CHMP1A, DICER1, SEMA6B, ZBTB16, PKMYT1, PRAMEF10, PTCH1, UQCRC2, MIEF1, CD74, ASIC3, DRD1, ARPC1A, NGF, PTPRK, CETN1, LAMA2, KLHL1, IL6, NOL3, SLIT2, E2F8, SH3GLB1, CTRB2, SGK1, HPRT1, MUC16, CXCR4, PCDHB14, ICA1, PPARA, RAB21, ASCL1, TRPV1, TENT5A, PTPA, PTGS1, RUNX3, SMG7, SERPING1, EIF3C, PTPRF, RHOG, MEA1, ABHD4, NCBP2, SPRED1, TRAPPC4, PDE4A, TCF4, EXT2, INSM1, E2F1, COL8A1, F2RL1, FBXO31, STAT3, ARAP2, SMARCC1, FOXO4, WDR1, UQCRQ, SNUPN, RAD50, LTK, MYF6, SEC63, NEK8, DNAAF3, LAD1, AKT2, ADK, APTX, FGF2, NSMCE2, GUCY2F, MYO1C, PADI2, NACA, INO80, CDK5RAP3, KCNJ16, TNFAIP3, CAST, TRRAP, APH1B, RETN, PARVG, EHD2, ARHGDIA, HACD3, GHSR, CNOT2, TAS2R41, MAPKAPK2, UNC5CL, TEX19, CAV1, GBA1, CD151, DOT1L, MBD3L5, GNAQ, PRDX3, NR0B1, CDC42, CXCR3, MCIDAS, PER2, DYRK2, LRGUK, CARD11, TRAF3, SMAD4, ARHGAP8, CLDN5, PLCB3, ZNF189, CADM2, TFIP11, TRAPPC10, HSP90B1, TNF, ATP5F1A, TP53, PLXNB3, IRF1, GRIK3, CUL1, CFTR, LTBP2, ANXA1, CALCR, VPS39, ACHE, HAUS1, NEK6, GJA1, GLMN, SLC26A4, TBXA2R, CLTC, ADAM8, SHARPIN, TOR1AIP1, SLC46A1, TIAM1, ATG4B, ADAMTS18, ETS2, TMEM100, LZTS1, ARID4A, RAB1A, PLEK, RC3H1, OSBP2, CSK, CHAT, CATSPER4, RNPEPL1, AAAS, ZC3H15, OR5L2, RNF133, PANX1, OR4F3, SULF2, S100A8, RNF130, SOCS5, CYLD, ENAH, PTPRN, SEMA5A, ATP1B1, CAMP, EXOC3L2, CUEDC2, KCNH8, GUCY1B1, SFRP1, SERPINE1, ZFP2, THY1, RBSN, CPEB2, KCNB1, ITGB1BP1, C5AR2, HIPK2, GPR68, NDRG4, LRRN3, DAP, FXR2, TNFRSF11B, BEST2, MMS19, LEP, SERPINE2, AJUBA, TGFB2, RASGRP2, SLC6A12, MPHOSPH9, CDK5RAP2, ATP5F1D, IFNG, WNT1, DAB2IP, KLK8, KIF13A, ATP2B2, NAA38, DHX57, P2RX7, PXN, OAT, ARHGAP22, POLR3C, PIK3CB, CHDH, EPB41L5, SNAI2, LRTM1, PSMC4, GAA, EPHB1, FIGN, COLQ, PCDH7, SLC16A8, EP300, TIMM50, SLC35A4, ITGAV, NPRL3, TREM1, FGF9, VSIR, GCG, NCK1, GPR87, NOS3, CCT2, MAPK10, CLASP2, RASGEF1A, MYL7, ADRA2B, ATP9A, HPGDS, P2RX1, WWC1, MRPL19, SERPINB4, SRD5A1, CENPF, CYP1A2, ATP11B, SEMA3A, COL14A1, UBE2L3, DPAGT1, PTPRZ1, SRF, CYP2C19, CLDN18, ATG16L2
Column: pone.0200003.s006.txt--Unnamed_284

Genes (561): EIF2A, ENPP6, RHAG, SLC39A4, DVL3, BFAR, RPAP2, IL33, NASP, SPATA16, SEMA4C, GNE, SMURF1, DDR2, S100A7, SERPINA1, KCNE2, PHC2, ALAD, GCNT2, OR4E2, DRD4, BTG2, GNG2, DMRTA2, CTNNBIP1, RAB1A, SLC12A3, DYNLT1, GPI, SPIRE1, AIF1, MAPK7, STAP1, KLHL36, KDM4C, PDGFB, OPN1LW, CTCF, AQP5, RELB, RIMS1, SLC1A4, CEP57, ZFP36L2, CYP4F2, TSPAN14, STK4, PRKCZ, CREB1, CDK4, ACHE, ZBED3, GGA1, CAD, SDS, GATA3, DAD1, FAM110A, IL23A, KCNAB3, IGSF3, ZNF614, PTPRQ, WBP4, PHLPP1, RGS12, STMN1, NLRC4, GPR153, ZNF148, TF, TRIM9, TNFRSF11B, ARHGAP4, PIK3IP1, SLC39A1, JAM3, VBP1, PTGDS, STARD5, OR1E1, NUP62, NOG, CACNA1H, ALDOB, SFXN5, PPP1R10, CNOT3, HNRNPAB, RPS6KB1, ADORA1, POLR2C, KDM1B, AURKAIP1, MSH2, BLOC1S4, LCP2, ANP32E, RGS19, TBCA, PCF11, MINK1, ULK4, TAOK1, ADRA2C, LSM3, CST1, CHPT1, SLC30A7, H1-5, POLR2I, RPS4Y1, ICE1, IFT74, ZFPL1, GPC1, RHBDD1, H2BC21, CPEB2, FER, ETNK1, CHL1, CASR, SLC2A4, RAPGEF1, NUP43, FABP5, SLC16A7, KDF1, SHPK, SHARPIN, SGPL1, TPCN2, RPS25, OR4X1, RBM8A, BMAL2, BCL6B, UBA52, MYRIP, BAHCC1, TUBA4B, SP8, OR52D1, TET1, CCL21, LUC7L2, NAIF1, OR2S2, FGF1, DMAC2L, RRAGA, LY96, HS6ST1, CHUK, TGFBR3, NDUFB2, CSF3, GRM5, SERPINA3, NEUROD2, MYH9, FGFR3, SLPI, ADAR, PLCL2, NPY5R, CPEB3, NDN, ERCC3, NOD2, MAPK14, DNAJA1, IPO4, FZD3, ATP6V0E2, MGAM, ARSK, PTGER3, SLITRK3, ARFGEF2, NLGN1, DIO2, INPP5A, CD209, RAB35, NCOA1, DPYS, SNAI1, ARAP2, BCAS3, NME8, PIK3R5, CDHR3, RTN4, DSP, CHRNA10, FN1, SERPINH1, SEMA4B, GAS2L2, ZC3H12A, C1QL4, MMP19, CST9, ANO1, KCNH1, TGFBR1, RAB11FIP5, ARID4B, GRK2, HIPK3, SIN3A, ADAM17, PROC, SMARCC1, ZBTB32, CNOT8, OR10P1, OR2A1, CABS1, CREB3, OPRD1, DDX50, NLGN4X, COL11A1, USP7, ARIH2, MAPRE1, PTH, NLK, ZW10, ADAMTSL4, INSR, TPM1, NXN, MBTPS1, IL15, PRPF38A, TCF21, GPR152, NPHP3, VPS18, MYO1C, ZNF277, NTN1, BBC3, SLC12A5, ACVR1C, TRIAP1, PRKN, AURKA, ADAM8, KLHL3, GIPC1, OLFM3, RYR3, POTEJ, RAC3, CD79A, AANAT, IDE, LCP1, GHRL, THBS4, TYRO3, TXN, GNAI2, KCNK9, MAPKAPK2, TLX1, SMARCD3, KIF2B, VAMP5, RTN3, PTK2B, ATOH1, PCM1, PRKAA2, GPR150, CPT1A, ITCH, IL2RA, C3, CYP27B1, HLA-DQB2, AKT1, HAP1, PTK2, CSNK1E, EGFR, PEX5L, RPL22, SLC45A2, GLUD2, LLGL2, CNR2, GABARAP, BEND6, PIP5K1C, LRRC4B, DGKD, ETFB, SCARB1, PAN3, ASPN, HLA-DPA1, PDE3A, OGG1, TNK1, CD44, PDX1, KIF18A, RHOA, IDUA, DHH, RYR1, RUFY3, ATP13A2, RPL23, PAX2, OR1L3, DZIP1L, N4BP1, TUB, STX19, PCBP2, RNF8, RBP4, HMGCR, CD27, HTRA2, MRPS26, ACSM2A, GSTZ1, PAK3, NUDT18, RPL15, LRPPRC, RXRG, BMPR1A, GRIK3, NOD1, NOTCH1, MESP1, EPB41L4B, KCNB2, ITGAV, CNTN1, IRS2, TBC1D8, PDGFD, MED1, SACS, TMEM18, RAB40A, P2RX6, BAX, PPP2R1A, HYAL2, PAK1, KCNH5, COX15, COL4A6, IL19, C6, RAB3D, RIPPLY3, SIAH2, NCK1, DDX60, MAB21L2, RNF34, ATP1A2, BPGM, DPYSL3, IPO8, RPL35A, EFNA5, ESPL1, SRC, SLC35B2, CD79B, RBMXL1, ZRANB1, CALM1, SLC18A1, VDR, TTC7B, GSX2, PRL, CD163L1, ATP6V1D, MSN, PIH1D1, FGFR2, TLK2, IL2, PRKCB, PNKD, CCN1, GK, ESR1, ZAP70, RBMY1C, GSTK1, OR6N1, SUSD4, GIP, NKX2-5, EZR, MUC13, PRKAR2B, SH3PXD2B, GMEB2, HES5, ADCY6, TNXB, PSRC1, TMEM231, PLCG2, LALBA, SLC26A8, C8B, GART, NPRL3, UBE2A, AIRE, CDKN1C, SPTBN5, CDK16, KCNA2, CCL3, AGL, TNFRSF9, CPEB1, LTF, PBX1, MYH11, AKAP5, BUB1B, PRKACA, AKAP8, HLCS, MTO1, NOS1AP, CLSPN, FOXJ1, PRC1, GUCY1A1, SMARCA5, TOR1A, NLRP3, WNT1, ATXN7L3, RPL32, UBE2C, ROBO2, CCR2, ANGPT4, PTK6, TRPV4, FERMT2, KCNIP2, PLTP, TMEM39B, USP37, SLCO4C1, UBE2V2, OR2B11, CELSR2, SPACA9, RNPEP, CITED2, SSH2, FLT3, CYP26B1, BCAR1, PLEKHM1, MASP1, SOHLH2, NHERF1, WNT3A, ADGRL1, CRNKL1, ISL1, PRDM9, OSGIN1, ABCA4, ATXN1, ASH1L, FANCC, GJA1, BRCA1, CRY1, CCT2, LITAF, CCNH, UCHL1, ST6GALNAC3, GRIN3A, ORC3, HOXC6, SDC1, RAP1A, SLC17A6, LUZP1, CCL5, CCNF, PLXNA1, SFXN3, APOL2, MNAT1, CACNA1F, LPCAT3, FUT5, SLC2A2, RAG2, CEP152, H3C6, CDK2, CDK5, GDF7, CPSF3, CDC42, PRKCA, ZNF366, HNRNPK, RNF2, ZBTB49, AFG3L2, IRF8, MALT1, GNG4, TMEM201, PDE6C, RAB32, TSKS, RAD21L1, COA3, EIF2AK4, BCR, SPATA13, MAPK3, RAB30, NR2E1, KCNIP3, ANKRD50, CHMP2B, ARL4D, SYCP2, TAAR8, COL24A1, SYNGAP1, BDKRB1, PTGER2, TWF2, APOC1, DLG3, BSG
Column: pone.0200003.s006.txt--Unnamed_285

Genes (566): SNAI3, PTPDC1, SLC1A3, MSL2, H4C12, EDEM1, STOML2, NOS1AP, BLOC1S3, SLC9B2, WNT4, TMPRSS11D, SYK, ASS1, ACTG1, APP, TWSG1, PRMT5, CSRNP3, LIPN, C5, KIF27, FZD4, RPS28, PIP4K2C, TPR, NDUFA9, RREB1, RPS2, GRIN1, CAPZB, BID, GP1BA, IFNA2, CNOT2, DR1, GDF9, MYT1, FKBP1B, TGFB1, RIN2, THBS1, NEIL2, CTNNA2, GPLD1, RAD54B, BRD7, DYNC1I1, IHH, SCN10A, EML2, SFRP1, JAML, NKX2-5, PYDC1, FLT3, SRSF9, SNAP25, OR14A16, SMC6, AGRN, ENPEP, FZD1, UBR2, SLC26A4, HCN2, APAF1, OPA1, PTPRT, HEYL, MYO1C, ATP6V1G1, SYTL4, KAT6B, STAT5B, BIN3, OLFM3, SHTN1, ZWINT, RNF2, HPRT1, ECT2, PPARA, SH2D3C, FABP4, GDAP1, FBXL15, GAB1, TFRC, AHSG, VCAN, LDHC, ATP5PO, ITPR1, GLI2, CD2, TPCN1, PTPRA, ERC1, PLA2G4F, CASQ2, AIF1, FGF10, KATNAL1, IPO4, CCDC85B, KMT2E, ZEB1, LRPPRC, AQP10, IFNB1, COX7C, CROT, SERPINE2, BAG4, KLHL25, MYH9, BCAN, LHX1, WEE1, NLRP3, KCNN1, ZFYVE28, INS, SIN3A, TRAF6, NDUFS4, GLRB, TCTN1, TGFB2, IL12B, MRPL49, GSTK1, PRKCG, EDEM2, DDX6, CASP8, BMX, GIPR, GOLGA4, RPL23, PNPLA8, HLA-DOA, IRX5, KNCN, KIF22, GCK, HARS2, QRFPR, GRIK5, GADD45A, BNIP2, ANAPC4, PDLIM7, SIRT1, PAG1, SPTBN1, NR2E1, BHMT, TMPRSS11A, RASGRF1, ACER1, MECP2, BNIP3, PIM1, LSM14A, RAB8B, ADAMTS13, BCAS3, ADRA2B, GMNC, SLC17A9, SP8, CATSPER3, TAB2, GEMIN2, BOC, TBCD, CYP19A1, OR2S2, IFNA17, GBA2, NCSTN, ARMCX3, ORM1, B4GALT1, CDY2B, ERI3, CCR7, NUTF2, UBE2N, ACTN4, ETV6, NUCLEOLIN, ATP6V1E1, CACNB2, CDC42, CHMP3, MUC20, SYNGR3, SLC24A2, CDC26, SEMA3G, ANXA9, PRKAB1, FOSB, TPX2, VPS4A, PRKCE, APOE, PPP2CA, BDKRB2, FLRT1, SEC24B, KIR2DL4, MGAM, AMBP, ELOVL6, HSH2D, UNC5CL, IFT20, PTPRM, IFNL3, CTSB, SLC13A3, MAPK1, PCNA, NOXA1, SERPINA1, GNAI3, CHPT1, PIK3R6, RPAP1, SEMA4A, TMEM175, SFMBT1, EPB41, HLA-DRA, PTPRR, GLRA2, PML, PFDN2, SLIRP, TOP1MT, TP53BP2, GAB2, ULK2, UCHL5, KCNE5, NTRK1, EVL, FLRT3, OR2G2, MOB4, ATP6V0A4, PSMC4, ARTN, PPM1G, M1AP, KRAS, OPRM1, PPARG, TRIP12, PIK3CD, CNTN2, DYNC2H1, CAMK2B, SRSF10, OR10C1, TOR1A, SLC18A2, DISC1, COL5A3, APBB1IP, NDUFV3, MMP7, ALDOB, DLL3, MYO10, CACNG2, XBP1, NOD1, MYH15, SERPINF1, SRSF7, FOSL1, COTL1, IL1B, CORO1B, BCAP31, CRLF3, RGS19, DNMT3L, PRSS1, HLA-DPB1, MMP3, HTR2C, LEO1, HBP1, XPC, GP9, ADIPOQ, CHD3, SYT14, KCNK1, GPER1, IFNG, CBFB, ZNF92, LDHA, ERN1, ACSL1, WAPL, NRG1, MFSD2A, ABCC8, ITGAM, TLX1, CXCL13, WNK2, IRF4, CLN5, FURIN, CSK, NPM1, RPL24, CIAO3, ITGB1, CLOCK, OBSCN, SMNDC1, ATP7A, TIMM22, PRKAG2, GALK1, FGF13, PVALB, LYN, CREB1, PSMD10, KLF2, SIX4, VAX2, RSRC1, HSF1, LSM6, DLD, EP300, PSMB11, OR52N2, GOLPH3L, VEGFA, MLLT1, PRKCQ, RPL37, RNF169, DAB2IP, KIF11, CEMIP, CREB3, OR4D1, WASL, FIGNL1, LRTM2, SLC2A1, OSBPL8, MTAP, COL2A1, GAPT, TRPV4, CD27, CCL8, GRM4, ADRA2C, SP3, ITGB1BP1, POLR2I, PELI1, CEBPA, SNCA, BRINP3, IL1R1, TAS2R10, LRRTM3, SLC24A5, ITGA3, SDHC, CALHM1, OTULIN, SLC16A13, STK11, FLT1, RAMP2, TLR9, A4GNT, RNASE3, SEMA4F, RRAS2, STK32A, GFRA4, GPAT4, HRAS, CD80, GAS6, FCER1A, PDE10A, CDH2, FLI1, CALM2, KIF5C, PLAU, CEBPB, CCR10, HMGCL, BIRC7, SNRPF, SPTBN5, SIPA1L1, SERPINF2, NOTCH3, AQP1, GPR161, AHCTF1, KIF4B, LRP5, PGLYRP1, TNFAIP8, RPS6KB1, TP53INP2, CCL3, RNF31, SMC1A, MSGN1, DYM, CALB1, ABCA1, ZBTB1, VWC2L, CFP, LIN7A, MARK1, TADA3, YBX3, SUPT7L, UBXN1, GJB3, H3C2, SMARCD3, TUBB4B, TRAF7, RTN4RL2, CIT, ATXN3, CSF1R, TPM1, CUL3, NRGN, PF4, OXTR, TERF2, FGF3, HFE, RANBP1, H1-3, ANXA1, CARD19, RAF1, DIPK1A, DNAJB6, SEMA4B, UBE2D2, P2RY2, FABP1, MUC6, TNIP1, ARF3, ALOX5AP, FBXO21, NDUFA13, HSP90B1, TMEM129, ADNP, FGFR2, LTBR, AASS, UTRN, CTSA, SCO2, TGFBR2, PACSIN3, ARID1B, BAAT, AGAP1, PPP2R5A, PPIP5K1, PFN1, NCKAP1, AAK1, H3C4, SPACA1, SERPINE1, DYRK1B, MEF2C, ADIRF, ATP1A1, LHFPL5, PAFAH1B1, FDFT1, HEPH, CCL13, TMEFF2, SLC1A5, CITED2, IQGAP1, IGF1R, CNGA4, NR4A3, TUBGCP5, MYADM, ADIPOR2, RSPH4A, SBF2, ACTR3C, TREML2, SNAI2, NDUFA12, THOC3, SLC8B1, ALOX15, ZBTB16, USF2, OFD1, POLG, ROPN1B, SERHL2, TNFSF9, MEIS1, OR6C65, ERCC1, NR1H2, BCL2L11, TCF12, ATP6V1G3, VIL1, RPL35, NFKBIA, GPR87, CHD4, RPL18, PIK3CB, POLA1, ADAM8, SCAMP2, VANGL1, ROCK1, CD46, IFNA6, FSTL3, SPTBN2, IL15, TP63, RICTOR, ADCY3, PTAFR, PDGFC, CXCR4
Column: pone.0200003.s006.txt--Unnamed_286

Genes (562): MAP1S, C9, BRCA2, SLC39A13, PACSIN2, PAN3, PLCG2, NIN, NOS1, SLC6A8, PARK7, AKAP6, USP1, CHRM2, TARBP2, DVL1, CACNA1A, KEAP1, PALM, CHP2, SCD, GDI1, GLIPR2, GZMA, ZNRF1, SMPD4, ERCC2, SDC1, YWHAG, RPL8, SENP3, EIF4EBP1, KLRK1, SHROOM2, KCNS3, ADAR, LIN7B, CCNB1, NDUFB1, PCDH1, FAM170A, HCK, KIF18B, PDLIM5, ADAMTSL4, RIT2, IFT81, IL4, HSPA8, CCR9, PROX2, SOS1, PPP2R5B, RING1, MEIOB, NR5A1, NRGN, SYT2, HSP90AB1, RPL37A, TICAM2, PSMB1, PCLO, NOD2, CDA, CAPG, HOXA3, CSNK2A1, NEUROG1, CCL3, EHD3, CHMP3, GPR161, AURKA, CACNA1I, MYLK, BIRC2, SNX4, PSMD10, RAN, SEMA7A, FAF1, CSNK1A1L, MPV17L2, NRG1, UBB, DCHS1, MMP27, RAPGEF6, PTPRF, SEMA6D, SLC7A4, CPE, CCR7, UBC, AP1M1, ZNF274, TERT, RP1, EDN1, CASQ2, AP5S1, HLCS, IL12RB2, SHPRH, MYBL1, TRPM4, UHRF1, KCNE1, PRKCQ, SMYD3, SAA1, OR2W1, MGAT1, S1PR1, LPCAT1, ITGA3, PUF60, XRCC5, EREG, MRPL46, APPL2, SYCP3, EPAS1, FRG1, KIF3B, GNAI1, LRRK2, SYT7, PRKD2, LTBP4, ANO4, ACE, CSNK2A2, B3GAT2, RNMT, ASH2L, FBXL2, AACS, CACNG5, USE1, CERT1, ATP10A, HTR2B, VCP, KRT25, RPL38, DVL3, KCNJ8, CFTR, KIF1B, MDFIC, FIGLA, TUBA4A, LAMTOR3, PROK1, MSTN, SERPINE1, HK3, MRPS15, BRCA1, CD81, ANAPC15, NIPBL, DTNBP1, CCNC, ATP13A1, ACVRL1, PTH, CPO, BCAT2, CLTB, COA3, DEFA4, PIK3CA, RHOA, NLGN4Y, SLC30A2, CYP1A1, LPIN3, SFRP5, EPB41L3, ALOX12, CCR2, TRDN, CENPQ, SCN4A, SLC22A4, PDE7B, MED12, HOXC6, HOXD8, COX7A2, KIF20B, ANKRD27, TBK1, NUP50, IL1R1, PTGS2, NANOS1, HEY2, CCR1, PIDD1, ZNF430, SYNM, UBE2U, UQCRFS1, CHI3L1, IGF1, SERPINB9, NLGN4X, UCP2, INS, SUN2, JUNB, ATP7A, POGLUT1, LYN, WDPCP, PSMB2, TRIM63, ACSF3, IFNA1, BARHL2, FBXO21, UBE2G1, BBS1, FCF1, STK17A, ANXA5, PPP1R9B, UBE2R2, PALLD, SLC33A2, IFNLR1, GNAT3, CDC42EP5, GSN, ARHGAP4, TSGA10, TRPA1, STON2, NRP1, CNIH3, BAAT, SST, STAT3, CDK20, RARB, RPS27L, SERGEF, GCN1, CYBA, ACVR1B, PUM2, C4B, TAC1, VNN1, TRIB1, EEF2K, CTNNA3, ANAPC1, TMEM59, EIF2AK2, CALB1, VAV1, AP2B1, G6PD, ADSS2, RPS19, DAB2IP, SLC25A21, HNRNPAB, CAT, PPBP, RPS7, CDH2, PHOX2B, ABCA8, BUB1B, DLG3, SMARCD2, PPP5C, RANBP1, IFNA17, RARA, CHRNA3, TNIK, VTI1B, MTCL3, LDLR, MC4R, STRA6, LILRB2, LMO3, FGF18, PLIN3, LIPN, AGAP9, CABS1, DAB2, OR7D4, NKAP, CD3D, KCNMB1, CSF1R, RPGRIP1L, POPDC1, RASAL1, INPP5K, CDK5, PLXNB2, TSC2, PLCB2, HAND2, SSH2, CD28, SWAP70, ANAPC4, FOXF1, FKBP1B, IFNA2, SOX9, OR52A1, SMG1, FBP1, CAV2, MRPL41, FOXC2, CPLX4, LIG4, RAB1A, AAAS, MAPK9, SLC61A1, MAP1LC3B2, TLE3, HLA-DPB1, SYNE2, SETMAR, RANGRF, FOXS1, ORAI1, CHPF, OAZ3, PRDX1, DTYMK, TNFAIP3, ALDH5A1, ZNF16, FAM111A, MAPK10, MAP2K1, BCLAF1, NUDT21, ERBIN, HAP1, DAAM2, CNDP2, LTA, ICE1, GUCY2F, YIPF5, ACTR2, IGL, CTTN, IL26, PLA2G4F, ARFGEF1, OVOL1, ADCYAP1, TBCD, PTX3, CSTA, INHBA, CFAP65, ADCY1, CC2D2A, TFDP1, LMOD1, TTPA, SYT17, PDGFB, FGF3, DDX27, DMGDH, TSLIG1, ITGA8, MYOCD, MCM7, DACH1, KCNK6, KCNQ1, SLC26A5, SLC22A24, PPFIA2, OSM, TGFB1I1, NFATC4, PPEF2, CXCR1, DSCAML1, ABCA4, KCNB1, CLIC4, EFNA1, GSK3B, CBLN1, UBE2S, WNT5A, FCER1A, CR2, SLC11A1, DHX8, CDKN2B, VAMP8, DUOXA2, AQP1, THBS4, OR51T1, SRP68, MUTYH, MED18, NFKBIE, HLA-B, KCNC2, PFN1, FBLL1, PRKAR1A, PGR, NUMA1, PTPRN2, CSNK1A1, HRAS, AGFG2, TRAPPC4, TBL1XR1, SHANK3, ABL2, ACAD11, KCNMB3, CERS2, KIF13B, NOCT, ADORA1, HRK, FBXO31, KNTC1, HMGCR, MTRR, AANAT, TGFB1, AIF1, ITGA11, CHCHD3, BGN, TNNI3K, RAB19, SMARCA2, ZSCAN21, TIMELESS, H3-4, ITPR3, HLA-DQA1, PDSS2, CRCP, RAP1GAP, ADCK2, PHF8, PEX19, BCL11A, VKORC1, NAT8, RPL9, IFNA13, GRHL2, KISS1R, RAB17, JUN, CARD9, SLC30A3, PLA2G6, SLC7A14, SPTBN2, BCCIP, CD300A, FZD3, EIF3K, OR4K13, C5AR1, LECT2, IFNAR1, CARD11, NCF4, TMEM203, CBX1, DAG1, RNF112, TUBGCP6, ATP6V1F, SLC17A8, OR14J1, PROS1, SLC1A6, DCTN1, SYT15, CCDC137, ATP13A2, HLA-DRB1, PSIP1, BAIAP2, FMOD, MIF, S100A10, PIGY, NOX5, IMPA1, CATSPER2, UBE2J1, NID1, U2AF1, H4C16, CHIT1, ATP5F1C, GCC2, PPP4C, GRN, MEX3B, PDIK1L, CDC42, KARS1, NLGN1, ABCC11, KATNA1, CTNNBL1, SLC39A7, PRKAG3, TH, UPP2, KLF4, DOC2A, CLP1, COL6A1, AGO2, TWIST1, EFNA2, CSNK2B, APOA1, AP2S1, ATP6V1C2, PPM1F, RAPGEF2, SETD2, CCSAP, PTGER3, THY1, YWHAB, AGRP, SERPINF1, PSMB4, PDK4, NSF
Column: pone.0200003.s006.txt--Unnamed_287

Genes (560): ABCF3, BTG2, CPVL, NUP153, TEX12, ACAP1, HTRA2, KLHL3, PCSK1N, STX3, SCD, CALCA, BOD1L2, RGL3, POSTN, ACOT1, NME5, CRABP2, TTC28, RNF41, DDX21, EPHB1, SEMA7A, NR0B1, PPIA, TSG101, CNTFR, PSME2, CD24, CACNA2D4, PRKG1, ITGA1, LTF, ANGPT1, B4GALT3, UBE2B, FKBP1A, NLGN3, RAN, CELSR1, MAP2K3, DNASE1, SYT14, SLC23A1, SEC13, MECP2, GNMT, GGCT, SERPINE2, HJURP, BLM, SERPINB9, SEMA4F, OR4A16, SEMA3F, ATP1A2, TNIP1, MERTK, RAB35, RUVBL1, ITGB1, USP46, CALM3, RHOA, METTL16, NCK1, JUN, RIOK2, ADIPOQ, SNX7, NENF, SMAD5, GPRC5C, SCAMP5, MPC1, YY2, SGMS1, PKD2L1, GRM8, UBE2D3, ENPP6, MAD2L1, ULK2, AJUBA, SPPL2A, NRXN3, MBD1, CTBP2, UNKL, ATP13A2, SLC22A13, UBOX5, SLC2A1, CALU, PXMP4, MARCKS, RPAIN, RAD51B, ZNF488, HLA-DQA2, NR5A2, IRS1, IFI16, ZRANB1, TUBB6, OGT, RAB31, PAX6, MRPS10, STK4, NODAL, GRM7, SNTA1, GSK3B, PLAAT3, SPTBN1, KNG1, CACNB3, KATNA1, MTMR6, OGFRL1, ACBD3, CYP1A1, ATP1A1, CASQ2, ZC3H8, RYBP, CDC42, FLNA, EXOC1, VPS28, SNF8, PLCB4, HTR2A, STC1, ITPA, GPC5, RNF187, ACTL6A, SPEF2, SMAD2, SLC12A7, UHRF1, H1-0, TMOD4, KCNJ2, SLC35G1, NMUR1, NUP188, LYST, TAAR1, ZNF728, TRIM41, PSMB1, EDF1, STAT6, ANAPC4, EML1, SLC22A23, ADORA1, ATP6V1G3, GRPEL2, ENG, ABHD4, C7, ATRX, TSPAN17, GTF2H5, GRB10, CDC14A, RELT, FOXP1, EIF5, RDH13, TUB, MEF2D, EXOSC1, ENO2, FECH, CCND2, HCK, AKAP6, MMP3, SP1, FERMT1, RUFY3, HGF, CELF2, COLQ, APRT, COA6, USP26, DLG2, ABCA8, IRAK1, CSNK1E, DENND4C, PKM, PROS1, FASTKD4, AGAP1, CCNE1, PDPK1, MSI2, KDM6B, RASGRF2, SOX6, C1R, NCAPH, SOX17, NFATC4, UCN2, TNIP2, GLE1, CA2, PGGT1B, ELOVL2, CSNK1D, CNGB3, ACOX1, GUCA1A, DPYSL2, SLC1A2, MRPS11, PDK3, TLR3, CALHM1, GCK, SYNCRIP, NDUFB2, TMOD1, LEF1, PAFAH1B3, TTK, HSPG2, YBX3, VMP1, ZKSCAN3, ACSM4, PKD1L2, RAB9A, SLC24A5, MSH4, BBS1, EIF4G1, STXBP5, DKK1, CAV1, IRX6, RBBP5, RBCK1, HIF1A, H2AZ2, LEFTY1, TIMM21, TP63, CREB3L1, FGF10, L1CAM, FOXO1, IFNAR1, RPSA, FGF14, CDX1, RELN, PID1, BMP4, ERBB2, CCL13, STK25, PACSIN1, FGF22, LRP1, SAMD8, SLC19A3, FOSL1, SUDS3, EPYC, OR4C16, MAPK9, MRE11, STK11, PSME3, WDR74, C4B, H4C9, RIN3, DUSP22, NUP133, PPP1R8, ESR1, RPLP2, ZNF304, STEAP2, NPR1, TRAF2, ZNF257, SPON1, FOXN1, CRYAB, PCLAF, ABCG5, SLC26A3, KIFAP3, HOXD13, GFPT1, OR2A4, SPG7, STX8, ELL3, GBX2, TAF2, VAX1, ARF1, DSG4, ZFPM1, BRCA1, RAC1, TTR, C5AR2, HAPLN1, CLTRN, FURIN, ARHGEF19, TECPR1, TAF4B, TMPRSS6, SKP2, MED1, YBX2, SLC1A7, LILRB5, ATP5IF1, KBTBD8, TUT7, TAL1, ITPR3, BIN1, MCHR2, BAX, MYH10, FERD3L, ODAM, DPYSL5, GPX4, NDUFB9, MSH6, SLC25A1, ANGPTL3, MYH11, ITSN2, DEPDC1B, PPP2R1A, ADCY9, PLA2G15, RCN1, IFNW1, SMARCD3, EZH2, LILRB1, FREM3, DLG1, HNF4A, CARTPT, DCC, FOLR2, AZI2, BACH1, RAB22A, CCR7, SLC37A1, TNFSF11, TGFB1I1, SOCS2, ASS1, FZD6, KCNAB1, SFRP5, KCNK10, SSTR3, NKX2-1, CORO1B, MAP7D3, HPS6, CCNQ, BAIAP2, IPO7, OR4F29, AKT1, ARHGEF16, MT3, RGPD8, CPEB4, LRSAM1, SIPA1L1, OR52A5, SELENOI, PINK1, COX8C, YTHDC2, POLA1, NEDD1, CAMK1G, VPS33B, TACR1, DYRK3, LGR4, CCL24, OR2T1, PDGFB, TCF21, RPL38, LMCD1, PIP4K2A, VCP, SCO1, IMMP2L, GREM1, OGDH, NCOR1, SEMA3C, SMC4, RGN, IRF2, HOXC11, ZBTB16, OVOL2, RAPSN, OR6C68, AMPH, FOXC1, GFRA3, PIK3CG, RXFP2, CD2, BAP1, ADRB2, ATP2A3, PRKACG, CXXC1, LDB1, PDE3A, CNR1, PLXNA2, DISP1, LPIN1, KCNS3, STOM, USP2, DNMT3A, FFAR2, AXIN2, EGF, ASPN, BIK, POLR2B, VAMP8, SORBS3, ZNF451, KIF5A, GPR107, DNM1L, PCGF5, TUBGCP5, PHOSPHO1, EGFL8, SORCS1, APOA1, UBA2, LYN, FOLR1, DDX20, DSN1, CASQ1, MSX1, FMOD, SCT, APOM, PAK2, EGLN2, AICDA, PDCL3, PIP4P1, FGFR4, COL14A1, CALM1, GNAO1, CALR, DAPK3, MRC2, UBXN7, G3BP2, LSM14A, NME8, ITPK1, ADA2, PER2, PSMD3, IRS2, ARF6, TBX1, HLA-DOB, FOXA2, UGT1A10, ZFPM2, LHFPL5, RNASEH2B, KHSRP, SLC26A5, RABGEF1, EPAS1, FIGNL1, WDR18, IFNA17, ZW10, SORL1, CYP19A1, MECOM, RASA3, MAP3K15, KLHL1, EREG, ACP5, ODAD2, MVK, TSC1, LPCAT1, PTK2, HAVCR2, AVP, TRAF6, RRP7A, MAP2, PCIF1, RAB27B, ARL4C, SLCO1A2, SOS2, UPF3A, OR5M8, ATP8B1, ATP2A1, GM2A, PSMB2, CA5A, TMEM88, CFH, PRLR, RACK1, RAB8A, IFT57, SLC11A2, RPS3, RBBP8, SOS1, SLC51A, PRPF4, CHUK, PFN3, IQSEC2
Column: pone.0200003.s006.txt--Unnamed_288

Genes (562): COL4A4, RPS3, C1QTNF2, PPP1R15A, ZHX3, EDNRA, BBS4, KLHL24, TAB3, TPR, MRPS6, IFT80, OR10D3, OFD1, ATP9A, GRIA2, NANOS1, TLR2, CALN1, UBE2V1, SNAPIN, SLC9C1, TNFSF8, IL5, NR1H4, CHRNA3, CHGA, HEPACAM, PTTG1, RC3H2, RPS3A, LRRTM3, DLD, ROBO1, NPC2, SEZ6, KCNH2, KCNK2, ARHGDIA, MLLT1, ATP2B1, EPHA1, RTP5, GNAS, ATRX, MTOR, OGDHL, KDM5D, CTDSPL, DMRTC1B, ESRRB, CEP85, FDPS, MAPK12, GRIN1, WBP11, HAUS5, CDC42BPA, SOX18, RPS14, RPA1, MAPK14, CDKL5, SLCO4A1, LGALS13, NR1I2, PLA2G10, ATP5MGL, HSPA2, UTRN, CCND1, P2RX1, GRIA3, NRCAM, CAV1, SLC29A1, IFNA5, BAG6, CTNNB1, CCL23, IFNB1, CDKN2A, AKR1D1, HDAC1, PPARA, EDEM1, PLAUR, AKT2, PIAS2, CD36, PSME1, ECT2, COX7A1, CSF2RA, PSMC2, PGM5, POPDC1, TNKS2, DUSP21, GJC2, GRIN2C, MYOF, RELA, ITGAV, PTPRZ1, CXCL14, BANK1, PRKACB, OR1Q1, ALKBH5, RXFP1, LGALS1, PPP1R13L, ATOX1, CD46, PRSS53, NRG1, PRPF19, ITGA5, QDPR, GLUL, DZIP1L, DHODH, BAX, GPC3, NCBP2, NPC1L1, SPTA1, ARC, GRHL3, P2RY10, CPEB1, SFSWAP, ATF4, CFTR, LGALS3, ZFYVE26, NTN1, SMN2, KLHL9, CEL, WASF1, AMPD1, PSMD9, PER2, RAB22A, KCNS3, CCT8, DPM2, PFKFB1, FBXO22, ZNF304, ATP1B4, PDGFRA, RBM38, CXCR4, PLPPR5, SIVA1, ENO3, GHR, SYBU, MTRR, PPP3CC, CALCRL, LRP1, BCS1L, ADAMTS16, NET1, CDC34, PLCB1, TRIM13, PAN3, NTSR1, PSEN2, PPP1R42, CELSR1, EGFR, TRPM6, SUCLG2, ENKD1, STMN3, OMG, SLC7A11, ANGPT1, IFI6, GRIN2A, OR1E2, BMAL1, FPR1, TLR4, EHD4, NRDC, BRINP2, KATNAL1, IL4, CD47, HUWE1, KIF12, CBLB, TMEM37, SLC6A16, ADAR, ARF4, XCL1, GCAT, PLK1, CORO1B, VAMP7, YWHAZ, NFKB1, PIAS4, CNTNAP2, YAP1, TIMP3, ABRAXAS2, CERS2, SLC23A1, ATP5MJ, FGFR2, CLN5, ARID3A, FGF9, PIK3R5, PPP2CA, PAF1, BDH2, B3GNT2, TSC1, FFAR4, CD74, CHTF8, AXIN1, MTMR14, CD40LG, SSNA1, PBXIP1, TRMT13, PEX2, PANK2, SCP2, MAP3K11, HLA-DQA1, PLAAT3, NTS, STK32B, ZFP36L2, GUCA1A, PHIP, ECRG4, USP6NL, SEMA3C, KPNA2, DRD1, PIGB, PRKCG, CSPG4, TCIRG1, ACTN1, SMARCB1, IFT52, LDLR, CYP1B1, FBXO31, FOXN4, FOXH1, PRKAA1, ACAP1, NCAM2, RAMP1, LELP1, SRSF8, P2RX7, CYC1, FLNA, CLDN1, NUP160, CCNY, MKS1, DVL1, SUN5, CROCC, SLC25A15, COPZ2, B3GNT7, ZBED3, PDGFB, FGF4, AP2A1, CCDC22, FANCG, CXCL13, PTGS1, SPSB4, HLA-DRB1, SLITRK4, ZBTB35, POLR3A, MYH13, MGLL, MRPS23, TXNL4A, AXIN2, ABHD2, PHYKPL, SRF, SNX11, WASL, UCHL1, LRRK2, ADD1, NOTCH2, ABCG5, ITGB1BP1, NUP98, CPS1, ZFYVE9, CHRNB4, KIF23, ITGB1, ETV2, RNF6, NCK1, NTRK3, CLASP2, INTS4, PRKG2, H4C15, OR7A10, ZNF436, OCRL, CLEC9A, HNRNPK, SNX10, GHRHR, AQP10, LGALS3BP, ARL5A, CD8B, CABLES1, POU2F2, EZR, GADD45A, EDN1, GNAZ, TAS2R7, RELB, CCR3, MAGI2, NPRL2, SERPINA7, ARRDC3, TERF2IP, PPP1R9A, YWHAB, OR2G3, GOLGA4, DCLRE1B, VEGFA, PAFAH1B2, NLRP12, DDRGK1, ARSI, CAV2, STAT6, SLC26A5, SMAD2, DRD5, INSIG1, FZD4, SLC25A21, RIC8B, ERBB4, RNF38, ADCYAP1R1, CRB1, PRDM13, TFAP2A, BMP6, PLA2G15, RAB31, UBE2G2, AGO3, GAPDHS, ZNF683, LLGL1, CD86, TRAF6, IKBKB, MAN1A2, VAX1, LPCAT2, IGF2, WNT3, GNA11, ATF7IP, CXCL11, EPHA8, STK24, MICAL3, SCN2B, ALOX5, ULK1, NPHP1, CHRM5, LPA, AURKA, ADAMTSL3, MTERF3, UGDH, CHKB, SLC6A9, EFNA4, CD3E, STK40, RIOK1, UBE2I, VPS9D1, OAS1, GABPA, INCENP, APH1B, CCL26, OR2T11, PADI6, FLCN, HS1BP3, PDSS2, DISC1, UBA52, ATP6V1D, CHRNA6, PEG3, MAPK8IP3, SMAD3, DOCK7, UBR3, TBCC, MYLK2, SCTR, BABAM1, NRBF2, RARA, GALT, H3C6, DMRT2, TLR10, PIBF1, GLMN, H4C2, SORBS1, SYT13, SLC11A1, APOA2, TNFRSF21, MRPL22, DEFB124, STEAP1B, TAC1, OGG1, OR7E24, ADAM8, GLI3, UBR5, GRK2, LAMP2, CYCS, MID2, XIRP1, DCAKD, GATA3, RTEL1, MYL5, MAPK7, MRPS2, CD96, ACD, SLC10A2, PRKAG2, PLD2, SLC2A1, WIZ, IGF1, AHI1, ING1, MRPS26, KRT18, CHST2, DNAAF19, TENT4B, FZR1, PAFAH1B1, IARS1, FAS, DIS3, SEMA7A, KLF11, SFRP4, TCIM, FMR1, SLC6A3, CHERP, PNOC, SH2D1A, BEST1, BAD, TRPC4, CEP20, INHBA, ACVRL1, SRD5A2, ACVR1, CYBA, RAC1, ATP5IF1, APPL1, AJUBA, RFX3, KNDC1, HERPUD1, EMX1, CENPE, TAP1, OR2H1, KISS1R, SLC6A11, DIXDC1, SNPH, RBBP7, COLEC12, NEFL, MAPKAPK3, MED31, PEMT, CPT1A, ANP32B, PIP4K2A, PIP4K2C, LTF, MEIS1, PTPN5, ITGA4, LIMS1, SULT1C3, TAOK3, CTR9, RPL14, GNL3L, TRIM28, ZBTB16, PCM1, PSMD11, FGFR4, ANXA11, AP2S1, SLC8A1, TFRC, UBA6, HSPD1, SLC25A23, SIX2, SPTB, PDGFC
Column: pone.0200003.s006.txt--Unnamed_289

Paper: PMC6049916 (part 81 of 145)
